Gene lists read by software from the paper's tables and supplementary files (Rummagene). Names were converted to human gene symbols, whatever the organism studied; row order is not kept.

Genes (9): ATP5PF, F10, F12, F2, F3, F5, F7, F8, F9
Column: pone.0237907.s001.xlsx-sorted_summary_-graph_Stats-Supernate_Plate_Well
Caption: Copy of vascular permeability-PLOS.(XLSX)  Click here for additional data file

Paper: PMC7446819
